Paper: PMC11026450
Source: Rummagene, which extracts columns of genes from supplementary tables. Genes are given as human symbols even where the study used another organism, and not in the table's order.

Column: 41598_2024_59451_MOESM3_ESM.xlsx-THPA_Links-Unnamed_2
Genes (8): ARAF, EGFR, ERBB2, ERBB3, HRAS, KRAS, NRAS, PDE8A
